Paper: PMC9579501
Source: Rummagene, which extracts columns of genes from supplementary tables. Genes are given as human symbols even where the study used another organism, and not in the table's order.

Column: mmc1.xlsx-sTable_1-Unnamed_3
Caption: Supplementary data 1
Genes (120): TMEM106B, SH2B3, IL6R, NOS3, NCOA6, ARHGAP26, CFB, BCAS3, CDKN2A, SNRPD2, BET1L, SCARB1, CORO6, NOA1, GOSR2, ILRUN, ANKS1A, CELSR2, CDH13, UNC5C, TGFB1, LDLR, ZFPM2, LPL, DHX58, N4BP2L2, KCNJ13, NAA25, KANK2, HGFAC, BMP1, PRKCE, APOE, LMOD1, MIA3, COL4A1, ZNF827, MCF2L, BCAP29, SLC22A3, FURIN, LPA, BMAL1, SERPINH1, LIPA, ZEB2, CFDP1, GUCY1A1, PCNX3, PROCR, SEMA5A, PRDM16, SWAP70, ANGPTL4, ARID4A, ABCG8, JCAD, GGCX, ZHX3, PARP12, DNAJC13, SLC22A2, FGD5, SRFBP1, TCF21, PECAM1, ZNF335, TDRKH, TNS1, UBE2Z, CUX2, MRAS, SHROOM3, DAGLB, CCM2, SMAD3, ATP1B1, CNNM2, C1S, RPH3A, ARHGAP42, MAP3K7CL, ABO, RHOA, CARF, TRIM5, CCDC97, DAB2IP, HNF1A, FKBP5, PLPP3, TMED10, CD109, TSPAN14, ABCA1, COL4A2, FGD6, STAG1, ZPR1, AGT, UMPS, HTRA1, QRICH1, APOC1, MAD1L1, ZC3HC1, SMG6, DHX38, MORN1, PLEKHG1, PCSK9, LRP1, FNDC3B, PHACTR1, PLG, PLCG2, SMARCA4, STN1, FLT1, PALLD
